Paper: PMC3766266 (part 70 of 105)
Gene lists read by software from the paper's tables and supplementary files (Rummagene). Names were converted to human gene symbols, whatever the organism studied; row order is not kept.

Column: 1476-4598-12-70-S6.xlsx-c2_all_v3_1_symbols_7ARACNE_FAe-Unnamed_204
Genes (514): AAAS, ABCA1, ABCB11, ABHD6, ACACB, ADAM10, ADAM8, ADCY8, AHNAK, AKR1C3, ALCAM, ALOX5, ANGPTL4, ANKRD11, AP1G2, AP1S2, AP3S1, APOC2, APP, ARHGAP18, ARHGAP25, ARHGEF15, ARHGEF26, ARMC7, ARNT2, ASS1, ATP1B3, ATP1B4, ATP4B, ATP5F1E, ATP5ME, ATP6V1A, AURKA, AVPI1, BASP1, BBIP1, BCAR1, BCAS1, BCL2L14, BCORL1, BCS1L, BOD1, BTBD6, C1S, C1orf54, CA2, CACNB3, CADM4, CAMK2B, CAND1, CAPRIN2, CASP1, CASP2, CAV1, CCL16, CCR1, CCR7, CCT7, CD36, CD3D, CD40LG, CD55, CDA, CDC6, CDCP1, CDKL5, CDKN1A, CDKN2B, CEP170B, CFDP1, CFLAR, CFP, CHMP2B, CHODL, CHRDL1, CHRNA10, CIAO1, CISD1, CLDN10, CLIC5, CLTRN, COL14A1, COL16A1, COL27A1, COL4A2, COL5A1, COL7A1, COQ10B, COX7A2, COXFA4L3, CP, CPE, CRIP2, CRY1, CRYZ, CTDP1, CTSC, CUL3, CXCL1, CXCL9, CXCR4, CYB5B, CYP27A1, CYRIB, DAB1, DDIT3, DDX21, DDX50, DEDD2, DEPP1, DHX58, DLX3, DNAJB6, DPYD, DRC8, DTL, DTYMK, DUSP6, DYNLT3, DYRK4, E2F1, ECHS1, EFNB1, EGLN2, EGR1, EHD1, EHD4, EIF4A1, EIF4H, ELF3, ELF4, ELL2, ELMO1, EPHB3, ERCC4, ERGIC3, ERLIN2, ERO1B, ESD, ESPL1, ESYT2, EVPL, EXOSC8, F10, FABP5, FAM217B, FAM3D, FANCM, FAP, FAS, FBXO5, FBXW2, FDFT1, FERMT1, FEV, FGF13, FGF7, FH, FIGNL1, FKBP4, FNDC3B, FOXB2, FOXO3, FRK, FUT1, FXYD5, FYN, FZD6, GALNT9, GATM, GCLC, GET1, GLIPR1, GMFB, GNB1, GNG8, GPM6B, GPRC5B, GPX3, GSDMA, GTF2E1, GTF2H3, GXYLT1, H4C9, HAPLN1, HAS2, HCN2, HDLBP, HEPH, HERPUD2, HES6, HLA-A, HLA-F, HMGCS2, HNRNPA2B1, HNRNPH2, HNRNPK, HNRNPU, HOXC11, HOXC6, HS3ST1, HSPB2, HSPB7, HSPH1, HYAL2, ID2, ID4, IDH1, IK, IL10, IL13RA1, INMT, INO80D, IPO4, IRS2, ITM2A, JPT1, KAT6A, KCNC4, KDM2A, KDM5B, KHDRBS3, KIF2A, KIF5A, KIR2DL3, KIT, KL, KLF3, KLHL31, KRCC1, KRT6A, KRT7, KRTAP1-5, LDLRAD4, LIN7B, LMNA, LPA, LPIN2, LRRC37A, LRRN2, LSM6, LTB4R2, LTBP1, LUM, LYPLAL1, LYSMD2, MAGED2, MAN2A1, MAN2B1, MAP3K6, MAP4K3, MAPK14, MARCO, MARF1, MAT2B, MC4R, MCCC2, MCM5, MDH1, MDM2, MED13, MIOS, MKRN2, MMP17, MMP2, MPZL2, MRAS, MRFAP1L1, MRPS10, MS4A1, MS4A6A, MSH2, MSH6, MTCL1, MTMR11, MTREX, MTRF1L, MUS81, MYL1, MYO16, NAA25, NAP1L1, NAPSA, NASP, NCOR2, NDUFS5, NECTIN4, NEDD9, NEFL, NHERF1, NMU, NOL8, NPB, NPY, NT5M, NTF3, NUCB2, NUCLEOLIN, NUDT15, NUP153, NUP210, NUP37, ODF2, OR2A2, OR5D16, OR5M8, OR9I1, OSGIN1, OSMR, OXSR1, PAFAH2, PALLD, PARK7, PARP1, PBX3, PCOLCE, PCTP, PDP1, PDXK, PEBP1, PGM2, PHB2, PI4KB, PIDD1, PLAAT2, PLAU, PLCG2, PLOD2, PLOD3, PLPP1, PLXNA1, PLXNA2, PMP22, PMPCA, POGLUT2, POPDC1, PORCN, POSTN, POU2F2, PPFIBP2, PPP1CB, PPP1R9B, PPP2R2B, PPP2R3B, PPRC1, PROCA1, PRPF3, PRR9, PSAT1, PSMA3, PSMA7, PSMD1, PSPH, PTGER2, PTPN2, PTPRF, PTPRN, PTX3, PXN, RAB39B, RACK1, RAD18, RANGAP1, RAP2A, RARA, RASEF, RASGRP3, RBM5, RBP4, RC3H2, RELA, RFC4, RGS2, RHAG, RHBDD2, RHBDF1, RHOU, RICTOR, RIGI, RILPL2, RIMBP3B, RIT1, RNASE4, RNF152, RO60, RPL10, RPL38, RPL39, RPL3L, RPS13, RPS27L, RPS3A, RPS6KA2, RRM2, RTCA, SACM1L, SAP30, SCD, SCML2, SCN8A, SCPEP1, SEC14L1, SEC14L2, SEMG1, SERP2, SERPINE2, SETBP1, SETD7, SFT2D2, SGMS1, SHISA5, SIAH2, SIRT2, SLC12A4, SLC16A1, SLC16A9, SLC25A20, SLC25A29, SLC38A12, SLC66A3, SLC6A14, SMAD4, SMARCA2, SMC3, SMPD2, SNAP47, SNRPD1, SNTB1, SOAT1, SORL1, SPAG5, SPANXC, SPATA20, SPINT2, SPNS2, SPON2, SREBF1, SS18L1, ST14, STAT1, STC2, STEAP1B, STIL, SUGP2, SUMF2, SUPT5H, SURF4, SURF6, SYN1, TADA3, TAT, TATDN2, TBXA2R, TCEA2, TDG, TEAD4, TFAP2C, TGFB3, THBS2, TIMM44, TLE4, TLR1, TMCO1, TMEM120B, TMEM217, TMEM45B, TMF1, TMPRSS6, TNFRSF17, TNK2, TNNT1, TP53I3, TPD52, TRIL, TRIO, TRMT61A, TRPC5, TUBA4A, TUBB4B, TUBD1, TXN, TYMS, UBA5, UBAP2L, UBD, UBE2A, UBE2D3, UBE2E1, UBE2W, UBE3C, UCHL1, UGT2B4, URI1, USP3, VAMP4, VAMP5, VCL, VEGFC, VWCE, WDR45, WDR83OS, WFS1, WNT5B, XPO7, YWHAZ, ZDHHC2, ZFYVE28, ZMYND11, ZNF496, ZNF518A, ZNF589, ZNF652, ZNF843, ZNRF2

Column: 1476-4598-12-70-S6.xlsx-c2_all_v3_1_symbols_7ARACNE_FAe-Unnamed_205
Genes (518): ABCA1, ABCA3, ABCC3, ABCC4, ABI2, ACOX2, ACTB, ADAM30, ADAP1, ADGRG1, ADGRL4, ADH4, ADHFE1, AFF4, AHCY, AKT1, ALAS2, ALDH6A1, ALKBH1, ALYREF, AMIGO2, AMOT, ANKH, ANKRD6, ANXA3, ANXA6, ANXA9, AOC3, AP2S1, APOBEC1, AQP1, AQP9, ARID5B, ARIH2, ARMC6, ARNT2, ARRDC3, ASAP2, ASB3, ASNSD1, ATAD3A, ATG5, ATP11C, ATP13A2, ATP1A2, ATP5IF1, ATP5PB, ATP6AP2, ATP8A2, AUH, AZIN1, B3GAT3, B3GNT2, B3GNT4, BARX2, BCAR1, BCAT1, BDNF, BEND6, BLOC1S1, C1S, CACNB4, CAND1, CAPRIN2, CASP3, CAST, CBLN4, CCDC172, CCDC59, CCL28, CCL5, CCL7, CCNI, CD151, CD300A, CD79B, CDC50A, CDC5L, CDCP1, CDH16, CDH18, CDK5RAP2, CDKL1, CEMIP, CENPH, CERK, CFAP206, CFLAR, CHAF1A, CHD8, CHRM2, CHST7, CLASP2, CLK1, COL23A1, CPT1A, CRIP2, CRKL, CSNK1A1, CSNK1D, CSTF2T, CTH, CTPS1, CXCL12, CXCL16, CXCL6, CXCR3, CYP19A1, DAG1, DCAF1, DCT, DDN, DDX17, DENND2B, DGKQ, DHCR7, DHRSX, DLC1, DLX4, DNAJC4, DNAJC9, DNASE1L1, DNMT1, DNTT, DPYSL3, DTNA, DUSP9, DUT, E2F1, EAF2, ECD, EDA2R, EDN1, EFHD1, EGFR, EHD4, EIF3A, ELOVL5, EMG1, EMP2, ENO2, ENTPD6, ERI3, ERICH5, ESRP1, ETV1, EXOSC5, F11, FAM167A, FAM53C, FANCL, FARP1, FBXO6, FBXW2, FCRL1, FGF1, FGFR1, FHOD3, FKBP9, FLNB, FN1, FOXD1, FREM2, FZD2, FZR1, GDA, GNA14, GNB1, GORASP1, GPD1, GPT2, GTPBP4, GZMB, H1-4, H2AC18, HCFC1R1, HEATR1, HES1, HEXA, HIGD1B, HLF, HLTF, HNRNPR, HOXD11, HSPA6, HTRA3, HYOU1, IDE, IER2, IFI44, IGL, IL11, IL15, IL17RB, IL1RAPL2, IL2RA, IL6ST, IMPDH2, IQGAP1, IRF8, IRS2, IST1, ITGA2B, ITGA6, ITPA, JADE1, JAG1, JRK, JUNB, KANK4, KHSRP, KICS2, KIF11, KIF20A, KIF5B, KIR2DL4, KLHL36, KRAS, KRT16, LAMB4, LDB2, LGALS8, LGI4, LHFPL2, LIMA1, LLGL2, LMO7, LPL, LTF, LYST, MACROH2A1, MAGEA1, MAGI2, MANEAL, MAOA, MAP3K3, MAPK1IP1L, MAPK7, MAPK9, MAPRE2, MAPT, MBD4, MC5R, MCCC2, MCHR1, MCL1, MCTP2, MCUR1, MDC1, MED13L, MEPCE, METTL1, MKRN1, MLLT10, MOK, MORF4L2, MOSPD1, MRPL10, MRPL15, MRPL3, MS4A4A, MTARC1, MTF1, MTMR12, MVP, MXD1, MYEF2, MYL9, MYO10, MYO1B, MYOM2, MYRF, N4BP1, N4BP2L2, NACC2, NBR1, NCAN, NCR1, NDUFA5, NGDN, NIPSNAP2, NME1, NPEPPS, NPM3, NQO2, NR2F1, NRP2, NRTN, NSD2, NTN1, NUB1, OAZ1, ODF2, OIP5, OR5AR1, OR5W2, OR8H2, OR9Q1, OSBPL6, OSGIN1, OSR2, P2RY10, PABPN1, PAM16, PARP6, PARVA, PAX6, PAX9, PCDHB12, PCNA, PCOLCE, PDCD6IP, PDXK, PECAM1, PEG3, PENK, PGF, PGGHG, PHKB, PIM1, PIN1, PIP4K2C, PLA2G2F, PLCB2, PLCL2, PLD2, PLK1, PLPP1, PLXNA3, POFUT3, POLH, POLI, POLR1B, POLR3K, POMP, PPBP, PPIH, PPM1D, PPP1R12A, PPP1R15A, PPP1R15B, PRMT8, PRPF6, PRSS12, PRSS23, PSMA4, PSMA7, PSMC3, PSMC5, PSMD12, PSMD6, PSMG1, PTGER4, PTN, PTPRZ1, PTTG1IP, PTX3, PYCR1, PYCR3, RAB11FIP2, RAB19, RAB28, RAD23B, RAD54B, RADX, RARB, RB1, RBM26, RFC5, RGS2, RHOBTB3, RHOC, RIPK2, RNASEL, RNF115, RNF13, RNH1, RP2, RPL12, RPL18, RPL4, RPS14, RPS6KA1, RRAS2, RTKN, RUNX3, SAMHD1, SCD, SDCBP, SDHB, SEC24C, SEC31B, SELENOW, SERGEF, SERPINA1, SERPINB8, SEZ6L, SFN, SFRP4, SH3D19, SH3KBP1, SHC4, SHKBP1, SIK3, SKP1, SLC2A10, SLC46A3, SLC48A1, SLC4A11, SLC52A1, SLC67A1, SLC6A9, SLC7A2, SLCO1B3, SLK, SMAD6, SMARCC1, SMCP, SMIM11, SMN1, SMTN, SNRPB, SNRPD2, SNX10, SNX22, SNX5, SOX9, SPDEF, SPI1, SPSB1, SPTBN5, SPTSSA, SQOR, SRSF11, SSR2, ST6GALNAC6, STAT4, STIP1, STK17B, STT3B, SUFU, SULF2, SYCP3, SYNC, SYP, SYT10, TAC4, TAF11, TAF4, TBC1D1, TBC1D8, TBL2, TCERG1, TCP10L, TEAD1, TEAD3, TEX10, TEX19, TEX30, TGOLN2, THEMIS2, THY1, TIMP1, TINAGL1, TLK1, TLR2, TM6SF1, TM6SF2, TMEM132C, TMEM164, TMEM184B, TMEM45A, TMEM47, TMPRSS11D, TNIK, TPD52L1, TPMT, TRIB1, TRIM24, TRIM25, TRIM33, TRMT6, TRMT61B, TRPC6, TSC22D2, TSKU, TSPAN13, TSPAN7, TTC1, TTPAL, UBE2H, UBFD1, UBR2, UGT2B17, UNC5B, UPF3B, UQCRB, URI1, VARS1, VGLL4, VRTN, VSNL1, YWHAZ, ZBTB21, ZBTB39, ZFAND5, ZIC3, ZKSCAN5, ZNF106, ZNF136, ZNF227, ZNF274, ZNF33B, ZNF488, ZNF593, ZNF770, ZRANB2, ZSCAN26

Column: 1476-4598-12-70-S6.xlsx-c2_all_v3_1_symbols_7ARACNE_FAe-Unnamed_206
Genes (510): ABCA1, ABCA5, ABCA8, ABHD2, ACOX1, ACSL5, ACTA1, ADGRL3, AFG3L2, AHSG, AKR1C2, ALDH3B1, ANK3, ANLN, ANO2, ANXA6, AOC3, AP1M2, ARFGEF3, ARHGEF40, ASCC1, ASXL1, ATP2A1, ATP5PF, ATP6V0A4, ATXN1, ATXN10, AURKC, B4GALT1, BAIAP2, BAX, BAZ2B, BCAT2, BDNF, BEST1, BEX3, BID, BLNK, BOK, BUB1B, C10orf53, C19orf12, C1QL2, C1R, C3, CA9, CASK, CCL16, CCND2, CCR9, CD164, CD2, CD300A, CD36, CD74, CDC6, CDCA4, CDH11, CDH8, CDIP1, CDK1, CDK18, CDKN2C, CEP112, CEP192, CEP55, CFAP206, CGAS, CHAF1B, CHML, CHPF, CHRM4, CHUK, CKS2, CLDN1, CLPB, CNN1, COL18A1, COL1A2, COL3A1, COL5A2, COL7A1, COPS6, CORO1A, COX17, COX8A, CPVL, CREB3L2, CROT, CST6, CSTF2, CTSA, CTXN1, CXCL11, CXCL9, CXorf38, CYB561, CYP26A1, CYP26B1, CYRIB, DAP3, DBF4, DEDD, DEDD2, DENND3, DHX38, DIAPH2, DIDO1, DNAAF9, DNAJC10, DPF1, DXO, E2F5, E2F7, E2F8, ECE2, EED, EGF, EHF, EI24, EIF2S1, EIF3B, ELAC2, ELAPOR1, ELF3, EMB, ENTPD5, EPDR1, EPHA4, EPHB6, ESM1, ESRP2, ESX1, ETS1, EVL, EVPL, EYA4, FAF1, FAM43A, FAM86B1, FBLN1, FBXO41, FCGBP, FERMT2, FGF11, FGF13, FGFR2, FKBP9, FLI1, FLT1, FOXO1, FOXO4, FRAT2, FRMD3, FURIN, FUS, FYB1, FZD1, GAA, GALNT7, GBE1, GCFC2, GEM, GJA1, GK3, GLIPR1, GLRB, GNA14, GNAI1, GOLPH3L, GPATCH4, GPRC5A, GPRC5D, GPRIN1, GPS2, GREM2, GRHL3, GSDMB, GSN, GSTA1, GSTM2, GSTM3, GTF3C2, GTF3C5, HABP4, HAP1, HDAC2, HDAC3, HDGFL3, HGD, HIBCH, HLA-DRB1, HMGB1, HMGN3, HNRNPAB, HOXA10, HOXC5, HOXD13, HP, HPCAL1, HSP90AA1, HTR6, HTRA4, IARS1, ID4, IFI16, IFI27L2, IFNAR2, IFT57, IKZF4, IL10RA, IL10RB, IL17RB, IL32, IL6, ILF3, INO80E, INSM2, INTS6, IPO5, IQUB, IRF2, IRF9, ISYNA1, ITGAV, ITGB7, JAG2, JAM3, JMJD6, KANK2, KCNC3, KCNG1, KCTD1, KEAP1, KIF15, KIR2DS1, KLKB1, KNL1, KPNA3, L3MBTL1, LAMA2, LASP1, LDHB, LGSN, LHFPL2, LIPE, LMNB2, LMO7, LMTK2, LNPEP, LONRF1, LPAR2, LRFN4, LRP2, MAP1LC3A, MAP2K3, MAPKAPK3, MARCHF5, MARCKSL1, MATN2, MBD1, MBOAT7, MCAM, MCFD2, MDFIC, MDK, MED15, MEOX2, METTL5, MGP, MGST1, MINDY2, MIPOL1, MISP, MKI67, MLYCD, MMP15, MMP23B, MRPL15, MRPL4, MRPS18B, MS4A1, MSANTD2, MT1X, MTCH2, MTIF2, MTR, MTUS1, MYCBPAP, MYLK, NALF2, NCF2, NDUFA11, NDUFC2, NDUFS1, NECAP2, NEU1, NFIB, NFU1, NKAIN1, NLE1, NLN, NME1, NMUR2, NR2F1, NUP62, NUPR1, NXNL2, NXPE2, OLFML3, OLIG1, OR8B12, OR8H2, OR8H3, OR9Q2, OS9, OTUB2, OTULIN, P2RY8, PAFAH1B3, PAK6, PAPOLB, PARL, PARVA, PBK, PCDH1, PCLAF, PCM1, PCMT1, PCNA, PCOLCE, PDE2A, PDPN, PDZRN3, PGGHG, PGLYRP1, PGM2, PHLDA1, PIEZO1, PIP5K1B, PKD1, PKIA, PLA2G4C, PLAC1, PLIN2, PLPP3, PNO1, POLL, POM121, PPFIBP1, PPIB, PPP2R5C, PRADC1, PRAG1, PRDM2, PRICKLE2, PRKAR1B, PROM1, PRPF19, PRSS35, PRSS41, PSAP, PSMA5, PSMD10, PSMD4, PSTPIP1, PTCH1, PTER, PTMS, PTP4A2, PTPRE, PTPRR, QDPR, RAB38, RAB5A, RACK1, RAD9A, RALGDS, RAPGEF2, RASSF9, RBBP4, RBM11, RBM12, RBM17, RBM4, RCL1, RECK, REEP3, RFTN1, RGS3, RGS4, RHOB, RHOH, RIOK2, RIPK4, RNASE9, RNF34, RO60, RPAIN, RPL32, RPS15, RPS2, RPS6KA2, SATB2, SDC4, SDHAF2, SEC13, SEMA4C, SERINC3, SERPINF1, SERPINH1, SESN2, SF1, SFT2D3, SH3BGRL3, SH3GLB1, SHB, SIDT1, SIK1, SIK3, SIRT1, SIX5, SLAMF7, SLC17A2, SLC1A1, SLC25A4, SLC26A3, SLC2A5, SLC44A3, SLC4A1AP, SLC7A5, SLC7A6, SLC9A6, SLF2, SMC2, SMC3, SMCHD1, SNRNP25, SNRPF, SNX2, SNX33, SORCS3, SOS1, SP2, SPARC, SPATA6, SPMIP5, SRP9, ST8SIA3, STAMBP, STK3, STRAP, STX5, STXBP6, SUCO, SYS1, TASOR2, TBC1D8, TCF3, TCL1A, TDO2, TEX264, TFDP1, TFF2, TIMELESS, TIMM17A, TIMM8B, TKT, TLE3, TLR3, TMCC1, TMEM44, TMEM45B, TMEM97, TMSB15A, TNFAIP3, TNFAIP6, TPBG, TPGS2, TRIM68, TRPA1, TSPAN4, TXNIP, UBR2, UBXN1, UHRF1, UNC13D, VAMP8, VASP, VDAC1, VPS72, VSTM4, WAPL, WEE1, WNT5B, WWP2, YARS2, YES1, YJU2B, ZBTB43, ZCCHC9, ZEB2, ZMAT1, ZMYM5, ZNF185, ZNF345, ZNF432, ZNF436, ZNF641, ZNF91

Column: 1476-4598-12-70-S6.xlsx-c2_all_v3_1_symbols_7ARACNE_FAe-Unnamed_207
Genes (509): AATF, ABCA2, ABCA8, ABCB4, ABCC1, ABCC3, ABCF2, ACADVL, ACO2, ADA, ADAM19, ADH1B, ADO, ADRA2A, ADTRP, AGMAT, AGO2, AHCYL1, AJUBA, AK5, ALOX5, AMDHD1, ANGPTL4, ANK1, AP2A2, APPL1, AQP9, ARHGAP25, ARHGDIB, ASCL2, ASPDH, ASPSCR1, ATG10, ATP2C1, ATP5MC2, ATP5MC3, BAG2, BAIAP2, BBLN, BBS1, BCCIP, BCHE, BICD1, BMS1, BOP1, BRMS1, C16orf89, C1QB, CA5B, CACNG1, CACNG4, CALD1, CARD10, CCDC18, CCL13, CCL14, CCNB1IP1, CCNH, CD1B, CD40LG, CD63, CD8B, CDC42EP5, CDCP1, CDK4, CDKN1A, CDKN1C, CENPE, CENPO, CEP55, CGB7, CHMP2A, CHODL, CHRM3, CHRNA1, CHRND, CLC, CLDN8, CLIP2, CMTM6, CNPY3, COL11A1, COX7B, CP, CPA1, CPNE5, CPOX, CREB3L4, CTNND1, CTNS, CTSZ, CUL5, CUL7, CYB5D2, CYP4F8, CYTH3, DARS1, DBP, DCBLD2, DDB2, DDIT3, DDX21, DDX6, DHX36, DIO2, DLG4, DNAJA4, DPH5, DUSP5, DUT, DXO, DYNLT3, DYRK1A, E2F3, EAF2, EFEMP1, EGFL6, EGLN3, EI24, EID2, EIF3C, EIF4A1, EIF5, EMC6, ENPP2, EPB41L4A, EPHA3, EPHB3, EPM2AIP1, ERRFI1, EXOSC8, F3, FABP3, FABP4, FADS3, FAM234B, FANCF, FBN1, FDX1, FEM1C, FES, FILIP1L, FJX1, FMO2, FNDC3B, FNIP2, FOXO6, FRAS1, FRMD5, FUBP1, FUT7, GALNT1, GALNT10, GAS1, GAS7, GATD3, GATM, GDF15, GFPT1, GFRA1, GGA1, GHITM, GIMAP2, GINS4, GJB6, GK5, GNA11, GNAQ, GNB2, GPD1L, GPR22, GPX2, GRHL1, GRIK2, GTF2E2, GTF2I, GTF2IRD1, GTF3C4, GTPBP2, GUCY2C, H3-3A, HACD2, HACD4, HDAC3, HDLBP, HEXIM1, HIBADH, HLA-DPA1, HMBS, HMGA1, HMGN3, HMGN5, HNRNPM, HOXD11, HOXD9, HSD11B1, HSPG2, IARS1, ICAM3, IDH3A, IFI6, IFIH1, IGFBP1, IGSF3, IL10RB, IL1R1, IL1RAPL1, IL32, IL33, INA, INS, INTS7, IP6K1, ISG20, ITGA2, ITGB1, ITGB2, ITGB8, JAK1, JUND, KANK1, KCNH1, KCNH4, KCNMB1, KIF1A, KIR2DS2, KIT, KITLG, KLF2, KLF4, KLF9, KNG1, KRT16, KRT75, LCP2, LGALS3, LGI3, LIMA1, LINGO1, LMO1, LONRF3, LPGAT1, LPL, LRATD1, LRCH4, LRPAP1, LSS, LTK, LY96, LYZ, MACROD1, MAFK, MAGEA10, MAGEH1, MAMLD1, MAN2B1, MANF, MAP3K5, MAPKAPK5, MATN1, MATN2, MBNL2, MCM5, MED15, MEDAG, MEIS1, MFGE8, MGMT, MICU2, MKI67, MLN, MMP1, MPP3, MPV17, MRPL37, MRPL42, MRPS15, MT1E, MTMR11, MUC16, MUC3A, MYCL, MYLK, MYOM2, MYRF, NABP1, NDUFS3, NECTIN2, NELL2, NF2, NFIC, NFKBIE, NIPSNAP1, NKAIN1, NKG7, NPTX1, NR2E1, NRGN, NSMF, NUFIP2, NUP153, NUP85, NXF1, NXNL2, OR10G8, OR10G9, OR1S2, OR8H3, OSBPL3, OSMR, P2RX5, P2RY14, P4HA2, PACC1, PADI4, PAMR1, PANX2, PAPOLA, PCOLCE2, PCYT1B, PDE1A, PDE4B, PDE6D, PDGFRA, PDP1, PDS5A, PEX11A, PHC2, PHLDA1, PID1, PIGK, PKNOX2, PLA2G10, PLAAT3, PLAC8, PLCB3, PLCL1, PLD1, PLEKHM2, PLS3, PNPLA7, POLM, POLQ, POLR3E, POM121, PPARA, PPFIBP1, PPM1B, PPP1R13B, PPP1R16B, PPP1R3B, PRF1, PRKD3, PRMT2IP, PSMA6, PSMB3, PSMB9, PSMD13, PSMD4, PTDSS2, PTGIR, PTGIS, PTP4A3, PTPRD, PTPRR, PYY, RAB13, RAB30, RAB32, RAB33A, RAI2, RBKS, RBL1, RBM5, RCAN1, RCN1, RCOR3, RER1, RETREG3, RFC5, RGS16, RHEX, RNASE7, RNASEH2A, RNF125, RNF7, RNH1, RPA1, RPL18, RPL22, RPL26L1, RPLP1, RPS15A, RPS6KA3, RRBP1, RRP15, RUNDC3A, RUNX3, S100A16, S100A3, SAR1B, SAT1, SCAMP5, SCEL, SCNN1A, SDCBP2, SDHAF3, SEC31A, SEMA3E, SEMA6D, SEPHS2, SEPTIN9, SERINC2, SERPINB11, SERTM1, SET, SFN, SFPQ, SFXN2, SGK1, SH2D3A, SH3D19, SHC1, SHQ1, SIX1, SKA1, SLAMF1, SLC15A3, SLC19A1, SLC25A1, SLC25A14, SLC25A16, SLC25A40, SLC2A4, SLC2A5, SLC33A1, SLC38A1, SLC41A2, SLC52A2, SLC7A11, SLPI, SMIM5, SMYD5, SNRPA, SOX8, SP100, SPARC, SPATA13, SPOCK1, SPRY2, SQSTM1, SSR4, ST3GAL6, STC2, STK32C, STX7, TADA2A, TANC2, TBC1D15, TFDP1, THBD, THUMPD1, TIMM22, TIMM8A, TLR4, TLR6, TM4SF1, TMED10, TNFAIP6, TNFRSF1B, TNK2, TNNT2, TNNT3, TNS3, TOGARAM2, TPGS2, TPM1, TPP1, TRAM2, TREX1, TSPAN2, TSPY4, TST, TUBA1A, TYSND1, UBE2C, UBN2, UGCG, UGT1A6, UNC5A, UPP1, UQCR10, UQCR11, USP24, USP38, UTP11, VASP, VBP1, VTI1A, WARS1, ZDHHC3, ZG16, ZNF134, ZNF267, ZNF311, ZNF350, ZNF589, ZNF606, ZNF804A

Column: 1476-4598-12-70-S6.xlsx-c2_all_v3_1_symbols_7ARACNE_FAe-Unnamed_208
Genes (504): A4GALT, AACS, AAK1, AATF, ABCC3, ACAA2, ACACA, ACKR3, ACKR5, ADGRV1, ADH4, ADM, AFAP1L1, AGFG1, AGTRAP, AKT3, ALAD, ALKBH7, ALKBH8, AMD1, AMOTL1, ANKRD6, ANP32A, ANP32B, ANXA7, AP4B1, APOBEC3B, AQP1, AQP5, ARG2, ARHGAP28, ARHGEF26, ARHGEF40, ARHGEF6, ARID1A, ARL17A, ASPH, ASPM, ASPRV1, ASPSCR1, ASRGL1, ATF2, ATP13A3, ATP2A3, ATP2B3, ATP2B4, ATP2C1, ATP5MC3, ATP5MG, ATP6V1D, ATRN, ATRNL1, BAK1, BCL2, BCL2L2, BCL7B, BCLAF1, BHLHE40, BMAL1, BMAL2, BNIP3, BUB1, C11orf71, C2CD2L, C3orf38, CACNA1D, CALM1, CALR, CAMP, CAMSAP1, CAP1, CAPN1, CASZ1, CAVIN2, CBFA2T2, CBR1, CCL8, CCM2L, CCRL2, CCT7, CD300LB, CD37, CD3D, CD44, CD55, CDC42EP3, CDH15, CDHR1, CDK11A, CDK4, CENPL, CEP350, CGN, CHODL, CHRD, CHST2, CITED2, CKS2, CLGN, CLIP2, CLK1, CLPTM1L, CNKSR3, CNPPD1, COA6, COL1A1, COL5A2, COL9A3, COMMD2, CRABP1, CREB3L1, CRHR2, CSRP2, CTIF, CTNNA1, CX3CR1, CYB561, CYP2C9, DAD1, DCAF6, DCAKD, DCPH1, DCTN4, DDB2, DDIT3, DESI1, DGLUCY, DHCR7, DHFR, DHODH, DLC1, DNAAF9, DNPH1, DOCK6, DOK4, DPM1, DSG2, DSP, DST, DUT, ECE1, EDEM1, EDIL3, EDNRB, EEIG1, EFNB2, EIF2S1, EIF3D, EIF4H, ENO1, ENTREP1, EPHA1, EPOR, EPS15L1, ERF, ESM1, EXO1, F5, FABP2, FARSA, FBF1, FBL, FBLN7, FBN1, FCER1G, FCGR3B, FCN1, FGD3, FGF20, FGFR3, FHL2, FKBP7, FLI1, FOXA1, FOXD4L1, FXR1, FXYD3, GADD45A, GALNT1, GALNT18, GBP1, GBX2, GCNT2, GID4, GINS2, GNA15, GNG11, GORASP2, GPM6B, GPR18, GPR37, GRAMD2B, GSDMA, GSR, GTF3C3, GYS2, H2BC11, H4C2, HBP1, HERC1, HEXA, HHEX, HLA-C, HLA-DQB1, HLF, HMGA1, HNRNPC, HNRNPD, HPRT1, HSD11B2, HSPA6, IDI1, IDO1, IGFBP3, IL10, IL12B, IL15, IL36A, IL6ST, ILRUN, INHBA, INHBB, INTS12, IP6K1, IQCE, ISOC1, ITGA1, ITPR1, ITPRID2, JAG1, KCTD13, KIF23, KIF4A, KIR3DL1, KIT, KLC1, KLF8, KLHL21, KLHL29, KMT5C, KRT15, KRT16, L1TD1, LBH, LCN2, LDLRAD3, LIMK2, LRP12, LTB4R2, LZTFL1, MAGED1, MAML1, MANSC1, MAP1B, MAP1LC3B, MAP3K12, MAP3K14, MAP4K4, MAPK13, MAPKAPK3, MAT2A, MATN2, MDN1, MEST, MN1, MOK, MORF4L1, MREG, MRTFA, MSX1, MTNR1A, MVP, MYEF2, MYLIP, NALF1, NAP1L1, NAV3, NCLN, NDFIP2, NDUFB2, NFATC1, NFATC4, NFIB, NFIL3, NHP2, NME1, NNMT, NOSTRIN, NOTCH2, NQO1, NR3C1, NRBF2, NRIP1, NT5E, NTS, NUDT4, OPN3, OR10G9, OR1S1, OR5D14, OR5T1, OR5T3, ORAI2, OSTM1, P2RX3, P2RX7, PA2G4, PARL, PAX2, PCDHAC1, PCID2, PCLAF, PCSK7, PDE3B, PDHB, PDLIM4, PDZK1, PER2, PFDN6, PFKL, PFN1, PIN4, PIPOX, PIR, PKM, PLCD4, PLCL2, PLCXD1, PLEKHA5, PLGRKT, PLK4, PLOD1, PLXNB1, PMAIP1, PMS1, PNMA1, POGLUT1, POLI, POR, POU6F1, PPARG, PPIH, PPM1G, PPP1R11, PPP1R12A, PRAME, PRDX5, PRKAB2, PRKAR1B, PRKAR2B, PRKCA, PRKCB, PRKCD, PRKDC, PRKG2, PRPF40A, PRPS1, PSMA7, PSMB2, PSMD12, PSMD6, PSMD8, PSMG1, PTAFR, PTBP1, PTPN3, PTPRM, PTTG1IP, QSOX1, RAE1, RANBP2, RASIP1, RBL2, RBM14, RBM19, RBX1, RCL1, RFC4, RFK, RHEX, RHOB, RNF38, RPL26, RPL34, RPL35A, RPLP2, RPS16, RPS20, RPTOR, RRAS, RRP1, RRP15, RTN4, SAMD5, SAR1B, SAT1, SCAMP2, SDC4, SEC24D, SELPLG, SEPHS2, SEPTIN11, SEPTIN2, SESN3, SFRP2, SGO1, SH3KBP1, SIDT1, SIM2, SKAP1, SLC14A2, SLC1A4, SLC25A13, SLC25A16, SLC25A27, SLC25A37, SLC28A2, SLC2A6, SLC36A3, SLC37A4, SLC6A12, SLC6A5, SLC6A8, SLC9A7, SLF1, SLN, SMAD4, SMAD6, SMARCD2, SMIM43, SNCG, SORBS2, SOX11, SP3, SPAG9, SPI1, SPINT2, SPO11, SPON2, SPTLC1, SPTSSA, SQSTM1, SRSF2, SRSF5, SSR4, ST8SIA1, STAT1, STC2, STK24, STK38, SULF1, SULT2A1, SYDE1, SYNC, TAOK2, TAPBPL, TBC1D22A, TBX20, TBX3, TCEAL4, TENT5A, TFCP2, TFDP2, TGIF1, TIMP2, TK1, TLR1, TLR5, TMEM242, TMEM97, TMPRSS15, TNFRSF4, TPM1, TPM4, TRIM22, TSPOAP1, TSPYL1, TSPYL4, TTC1, TTF2, TTK, TYMP, TYMS, UBB, UBE2S, UHMK1, UQCC3, UQCC4, UROS, USP20, USP48, VANGL1, VDAC2, VDAC3, WARS1, WDR1, WWP1, YPEL5, ZBED8, ZBTB10, ZCCHC24, ZKSCAN5, ZNF22, ZNF444

Column: 1476-4598-12-70-S6.xlsx-c2_all_v3_1_symbols_7ARACNE_FAe-Unnamed_209
Genes (488): ABCB10, ABCB8, ABCE1, ACLY, ACP5, ACP6, ACVRL1, ADNP, ADRA2C, ADRM1, AGPAT2, AHR, AHSA1, AK2, AKAP17A, AP4S1, APP, AR, ARG2, ARMC8, ARSA, ATG12, ATP2B2, ATP5MJ, ATP6V1D, AURKA, AVPI1, AZGP1, B3GALT6, B3GNT5, BAG1, BAMBI, BARHL2, BCHE, BCL2L13, BCL3, BCR, BHLHE41, BIN1, BLTP2, BMI1, BMP2K, BTBD6, BTG1, BTG2, C1QA, C1QC, C6orf62, CA12, CA2, CACNA2D3, CACNG3, CADM1, CALCOCO2, CAPG, CASP9, CBX2, CCDC102A, CCDC136, CCDC69, CCL23, CCN1, CCNB1IP1, CCND1, CCND2, CCNE2, CD1D, CD209, CDC20B, CDC42, CDC42EP3, CDCA3, CDH3, CDK13, CDKN1B, CELSR2, CENPF, CENPI, CFH, CHKB, CHN1, CHN2, CHSY1, CIRSR, CISD1, CKAP4, CMKLR2, COMMD2, COMMD4, CREB1, CREBL2, CREM, CRIP2, CRMP1, CRTC3, CRYGS, CSF1R, CSNK1D, CSPG5, CSTPP1, CTDSPL2, CTF1, CTSB, CTTN, CXCL16, CXCL6, CYP2C18, CYSLTR2, CYTH1, CYTIP, DAAM1, DCLK1, DDIT4, DEAF1, DECR1, DGKD, DHRS3, DKK1, DKK3, DNASE1, DONSON, DPP6, DPY19L1, DYRK2, EBAG9, ECHS1, EDARADD, EEIG2, EIF3F, EOGT, EPHA2, EPHA4, EPS15, ESCO2, EYA4, EZR, FAM162A, FAM185A, FAM199X, FAM3C, FAM53B, FANCI, FBRSL1, FGD4, FGF13, FKBP5, FKBP6, FLT1, FLVCR2, FMNL1, FOXA2, FOXM1, FRY, FZD10, GALNT12, GAN, GBP1, GBP2, GCA, GCNT2, GDF3, GEMIN8, GIPC2, GLUD1, GNG12, GPNMB, GPR183, GPR87, GPSM2, GTPBP3, GTPBP4, GZMH, H4C11, HDC, HDGF, HERC5, HERPUD1, HGF, HLA-B, HMGA1, HMGCR, HMMR, HMX2, HOXB2, HOXD13, HR, HSP90AA1, HSPA1B, HTR4, IBTK, IDE, IDS, IFI16, IFI27, IFIH1, IGF1R, IGF2R, IKZF3, IL10RB, IL11, IL12RB1, IL1B, IL1R1, IL1RAP, ILF3, INHBA, INSL4, INTS15, IRS4, IRX4, ITGA2B, ITGB2, ITGB4, ITGB7, JMJD1C, JMJD6, JTB, JUNB, KALRN, KANK3, KAT2B, KCNH7, KIF11, KIF4A, KIR3DL2, KLF3, KLK8, KRAS, KRT19, LAMA3, LAMB2, LAPTM4A, LAT2, LCA5, LCMT2, LHX9, LIFR, LPP, LYPLA1, LYST, LYZ, MAMLD1, MAP4K1, MAPK9, MAZ, MCEMP1, ME1, MECP2, MEPCE, MET, MID2, MOB4, MOCS1, MOGS, MON1A, MPHOSPH6, MR1, MRPL15, MRPS10, MT2A, MTNAP1, MTNR1B, MXRA8, MYBPC1, MYC, MYL11, MYO1D, MZT1, NAMPT, NDNF, NEDD4, NIT2, NKG7, NOLC1, NOMO1, NPY2R, NREP, NRP1, NTMT1, NUDT14, NUP205, NUP214, NYNRIN, OAF, OGG1, OMD, OR10Q1, OR10S1, OR5T1, OR5T3, OTC, PACSIN2, PANX1, PARP3, PARP6, PATZ1, PCOLCE, PDE10A, PDGFRL, PDP1, PDZRN3, PEX19, PEX2, PFKL, PFN2, PGF, PGLS, PGLYRP1, PHF14, PHF19, PIDD1, PIGP, PIP4K2A, PIR, PITPNM1, PITPNM3, PJA2, PLEKHO1, PLXNA3, POLD3, POLE4, POLM, POLR1B, POLR1C, POLR2L, POMT1, POP4, POSTN, PPA2, PPM1D, PPM1L, PPP1R12A, PPP1R7, PPP2R2D, PRICKLE1, PRIM1, PRKAR1A, PRKD1, PRNP, PSD3, PSMB1, PSMG2, PTGES2, PTH1R, PTH2, PTN, PUM2, PUS7L, QKI, RAE1, RAF1, RAI14, RALB, RANBP2, RARS1, RASGRF1, RCC1, RDM1, RFLNB, RGL1, RGS1, RHCG, RHOB, RIDA, RINL, RNF13, ROBO3, ROGDI, RPL36, RPS17, RRAGA, S100A13, SAMD11, SCAF11, SCARA3, SDF4, SEH1L, SELENOP, SEMA6D, SEMA7A, SERINC2, SERPINA3, SERPINA5, SERPING1, SH3BP4, SHCBP1, SIDT1, SIRPA, SLC16A3, SLC25A3, SLC2A3, SLC30A7, SLC35A5, SLC6A15, SLC6A19, SMAD6, SMC3, SMPDL3B, SNRNP200, SNRNP27, SNRPD2, SOD1, SPACA7, SPESP1, SPP1, SPRY3, SPSB3, SPTA1, SREK1, ST13, ST3GAL2, ST3GAL5, STAT1, STAT2, STK38, SULT1C2, SYCE2, SYCP2, SYCP3, TAAR8, TACC1, TAF13, TAGLN2, TARDBP, TBXA2R, TCF4, TFPI, TGFBR1, TGFBR2, THRA, TIAM2, TINAGL1, TK1, TLE4, TM2D3, TMEM187, TMEM258, TMEM41B, TMEM45A, TMEM45B, TMEM60, TMEM89, TMPRSS13, TMSB15A, TNC, TNFSF10, TNNI3K, TOM1L1, TOMM40, TPH1, TPM1, TPX2, TRAPPC6A, TRIM47, TSC22D3, TST, TTC39A, TTK, TUBA4B, TUBB4B, TUFT1, TXNDC9, UBE2H, UBXN1, UCP3, UNC5B, UQCRH, VPS13A, VPS8, WDR48, XAF1, ZBTB35, ZBTB5, ZCCHC17, ZDHHC16, ZFAND5, ZFTRAF1, ZHX2, ZIC3, ZNF14, ZNF180, ZNF22, ZNF281, ZNF302, ZNF385D, ZNF468, ZNF704, ZNF706

Column: 1476-4598-12-70-S6.xlsx-c2_all_v3_1_symbols_7ARACNE_FAe-Unnamed_210
Genes (494): AARS1, ABCC10, ABCF1, ABHD3, ACAA2, ACADM, ACKR3, ACTG1, ACTR6, ADAM9, ADCY2, ADRB2, ADSS2, AHCYL1, AHNAK2, AKIRIN2, ALDH4A1, ALG13, ALPL, AMIGO3, ANKRD10, ANKRD37, ANXA5, AP1B1, APBA2, APOBEC3B, ARHGAP15, ARHGAP27, ARHGAP30, ARHGEF1, ARHGEF12, ARIH2, ARSB, ARX, ASAH1, ASNS, ASS1, ATMIN, ATP1B1, ATP5MK, ATP6V1H, ATP8B1, ATP9A, ATRN, BAG3, BARD1, BATF, BCL2, BLM, BMP4, BOLL, BRINP2, BRIX1, BRS3, BTG3, BZW1, C17orf78, C1QB, C1QL1, C1S, CA7, CALM2, CALY, CAMK2D, CAPZB, CASD1, CBFA2T3, CBX4, CCDC22, CCDC57, CCNE2, CCNH, CCNT2, CD2, CD68, CD79B, CDA, CDC20, CDH3, CDK5R1, CDKN3, CDO1, CEBPD, CELF2, CEMIP, CENPE, CEP104, CEP170B, CFAP95, CHI3L1, CHMP1A, CILK1, CLDN1, CLDN4, CLGN, CLIC4, CLNS1A, CMPK2, CNOT10, CNR2, COL15A1, COL18A1, COL4A2, COL4A6, CORO7, COX6B1, CPSF1, CRYGB, CRYGS, CSNK1D, CTH, CTPS2, CXCL12, CXCL14, CYBRD1, CYP2B6, DBT, DDX3X, DDX49, DEAF1, DEFB105A, DEPDC1, DGKA, DHODH, DHX38, DNM1, DOCK9, DPEP3, DPP4, DST, DTX3, DUSP5, DYNC1H1, DYNC2I2, EBP, ECT2, EGLN2, EHD2, EIF3G, EIF3K, EIF4G2, ENPP1, EPB41, EPB41L2, ERN2, F2RL2, FAM110A, FAM149A, FANCC, FBXO9, FCGR2A, FCN1, FDX1, FGFR2, FGL2, FOLR1, FPGT, FRYL, FRZB, FSCN1, FTHL17, FUT7, FXYD7, GABRG1, GADD45B, GAPDH, GATA3, GBP4, GCNT4, GDF15, GEMIN5, GFAP, GFPT1, GINS2, GNPNAT1, GNRHR, GOPC, GPAM, GPR26, GTF2IRD1, GTF3C2, GZMM, H1-2, HCFC1, HEG1, HEXIM1, HIRIP3, HJURP, HLA-DPA1, HOXA1, HPRT1, HSF2, HSPBAP1, HUNK, ID1, ID2, IER3, IFIT5, IGFBP2, IGSF6, IL1B, IL2RG, IL3RA, IL6ST, IMPACT, INSM1, IP6K1, IRF7, ISL2, ITIH2, ITPRID2, JAK2, KBTBD7, KCNB1, KCNQ1, KCTD20, KIF21B, KIFBP, KIFC1, KLHDC8B, KLRC1, KSR1, KYNU, LAGE3, LBR, LCN2, LDHA, LDOC1, LENG8, LEPR, LHFPL2, LIF, LIMCH1, LIME1, LOC389831, LOXL2, LPAR5, LPIN1, LRP6, LRRC27, LSM12, LSR, LUM, LY6E, LYPLA1, MAB21L2, MAGEH1, MAP1LC3B, MAP4K1, MAPKAPK3, MCL1, MFSD6, MGARP, MID1, MKI67, MKRN1, MLLT10, MMD, MNAT1, MOB4, MOSPD1, MPZL2, MRPL19, MRPL20, MRPL27, MRPS18C, MSR1, MTF2, MTHFR, MTMR11, MXD1, MYB, MYBL2, MYLK, NAP1L3, NBN, NCOA1, NCOR2, NCS1, NDRG1, NDUFA10, NDUFS8, NFIA, NFKB2, NIF3L1, NINL, NIP7, NMB, NME1, NPPB, NPTX1, NR2F6, NRBP1, NT5E, NTN3, NUDT2, NUP155, NUPR1, OAS1, OAT, OGG1, OR5B17, OR5T2, OR6T1, OR8K1, OSM, OVOL2, PAK2, PARD3, PARP1, PCDH20, PCDHA2, PDCD1LG2, PDE4DIP, PDGFRL, PDRG1, PDZRN3, PEA15, PER3, PGK1, PHGDH, PIK3CA, PIK3R3, PITPNA, PITX1, PKN1, PLAG1, PLAGL1, PLAT, PLK1, PMM1, POLI, POMT1, PPP1R14B, PPP5C, PRKCA, PRNP, PROC, PRRG1, PRSS54, PSMB2, PSMB9, PSME3, PSMG4, PSTPIP1, PTAFR, PUDP, PYGL, RAN, RANBP2, RAPH1, RASGRF2, RB1, RETSAT, RFC2, RFC4, RFX5, RGL2, RGS2, RIC8B, RND3, RPL15, RPL39, RPN1, RPS17, RPS18, RRAGD, RRM2, RSBN1, RSU1, RTCA, RTN1, RUNX1T1, RWDD3, RYR1, SALL2, SAMD1, SAMD15, SAMD4A, SATB2, SC5D, SCFD2, SCNN1A, SDHD, SEMA3C, SEMA6C, SERINC2, SERPINA1, SERPINF2, SGK1, SH3BGR, SHB, SIPA1, SLA, SLC16A3, SLC1A1, SLC20A2, SLC23A2, SLC25A53, SLC30A3, SLC35E4, SLC39A6, SLC44A2, SLC4A9, SLC6A4, SLC9D1, SLCO1B1, SMARCD1, SMUG1, SNAI3, SNU13, SNX27, SORBS1, SOX17, SP6, SPATA2L, SRD5A1, SRF, SRRM1, ST6GAL1, ST6GALNAC4, STAT3, STIL, STX12, STXBP6, SYPL1, SYTL1, TAB1, TAF11, TAP1, TCF4, TDO2, TDRD6, TEX261, TFEC, TGIF2, THEMIS, THRB, TIFAB, TIMELESS, TLCD3B, TLR8, TMEM100, TMEM131L, TMEM43, TMEM97, TNFAIP3, TNFRSF10B, TNFRSF11B, TOE1, TOM1, TOMM40, TOP2A, TPGS2, TPM2, TPP1, TPPP3, TRABD, TRAPPC3, TRIM11, TRIML2, TSPAN18, TSPY1, TSSC4, TTLL7, TTPA, UBE2I, UBE2N, UBE2W, UBR5, UBXN2A, UBXN8, UCK2, UCP3, UNC5B, UQCC2, USP25, USP34, UTP3, VCAN, VPS9D1, VWA8, WWC2, XYLT2, YARS2, ZFR, ZIC3, ZMIZ2, ZNF213, ZNF423, ZNF589, ZNF599, ZNF629, ZNFX1
